Paper: PMC9886283 (part 64 of 238)
Gene lists read by software from the paper's tables and supplementary files (Rummagene). Names were converted to human gene symbols, whatever the organism studied; row order is not kept.

Column: Table1.XLSX-target_module_up_symbol-Unnamed_239
Caption: Click here for additional data file
Genes (2314): AADAC AARS1 ABCA3 ABCC5 ABCC8 ABCE1 ABCF1 ABHD6 ABR ACAA1 ACAD8 ACADS ACADSB ACBD3 ACD ACKR3 ACO2 ACOT13 ACOT8 ACOT9 ACP3 ACTL6B ACTN3 ACTR1B ACTR6 ACVRL1 ACYP2 ADAM10 ADAM11 ADAMDEC1 ADAMTSL2 ADAMTSL3 ADAMTSL4 ADAT1 ADD1 ADGRB3 ADGRE5 ADH5 ADI1 ADIPOQ ADIRF ADM2 ADORA1 ADORA2B ADORA3 ADPRH ADRB2 ADRM1 ADSL ADTRP AFF4 AFG3L2 AGAP2 AGFG1 AGFG2 AGL AGPAT4 AGR2 AIDA AIMP2 AKR7A2 ALDH18A1 ALDH4A1 ALDH5A1 ALDH9A1 ALDOA ALDOC ALG8 ALKBH1 ALMS1 ALOX5AP ALOXE3 ALPK1 AMD1 AMOT ANKMY2 ANKRA2 ANKRD10 ANKRD11 ANKRD12 ANKRD46 ANO1 ANO10 ANO2 ANOS1 ANP32B ANP32E ANXA5 ANXA7 AOAH AOC2 AP1G1 AP1G2 AP1S2 AP2B1 AP3D1 AP4E1 AP4M1 AP5Z1 APBA2 APBA3 APBB1 APBB2 APBB3 API5 APOBR APOE APOL2 APOLD1 APPBP2 AQP7 ARC ARF4 ARF6 ARFGEF1 ARFIP1 ARHGAP12 ARHGAP17 ARHGAP22 ARHGAP35 ARHGAP4 ARHGEF17 ARHGEF7 ARID1A ARID3A ARID5B ARIH1 ARL1 ARL4A ARL4C ARL6IP1 ARL6IP4 ARL6IP5 ARL8B ARMC1 ARMC6 ARMCX2 ARMCX4 ARPC1A ARPC5L ARSB ARSD ARSF ASB7 ASF1B ASNSD1 ASPH ATAD2B ATAD5 ATF1 ATF5 ATF7IP ATG12 ATG2A ATP10A ATP10D ATP13A2 ATP1A1 ATP1B1 ATP1B2 ATP5F1A ATP5F1B ATP5F1D ATP5IF1 ATP5MC1 ATP5PD ATP5PO ATP6AP1 ATP6V0B ATP6V1G1 ATR ATXN10 ATXN7 AURKAIP1 AVPI1 AVPR1A AXL B3GALT4 B3GAT1 B3GAT3 B3GNT3 B4GAT1 BAG3 BAG5 BAG6 BANF1 BASP1 BCL10 BCL11A BCL2 BCL2A1 BCL7B BDH1 BEGAIN BIN2 BIRC2 BIRC5 BLCAP BLM BLMH BLTP1 BLTP2 BLVRA BLZF1 BMP6 BMPR2 BNC2 BRAP BRCA1 BRD4 BRSK2 BTBD1 BTBD2 BTK BUB1B BUB3 BUD23 BZW1 C10orf88 C10orf95 C14orf132 C1QA C1QL1 C1R C1S C1orf159 C1orf174 C1orf35 C1orf54 C21orf91 C2CD2 C2CD2L C2CD3 C2orf42 C2orf72 C3AR1 C3orf18 C5orf15 CA9 CABP1 CACNA1D CACNA2D1 CACNG2 CACNG3 CADM3 CADM4 CALCOCO1 CALCRL CALM3 CALY CAMK1D CAMKV CANX CAP1 CAPN1 CAPN3 CAPN5 CAPRIN1 CARD14 CARM1 CARMIL1 CARS1 CASK CASP10 CASP2 CASP3 CASP9 CBFB CBLB CBLC CBS CBX3 CBX5 CBX7 CCDC121 CCDC177 CCDC186 CCDC25 CCDC28A CCDC57 CCDC59 CCDC69 CCDC91 CCDC92 CCDC93 CCIN CCL11 CCL18 CCL2 CCN4 CCN5 CCNA1 CCNA2 CCNB1IP1 CCND1 CCNF CCNG2 CCNH CCNL1 CCP110 CCR2 CCR4 CCRL2 CCT3 CCT7 CD151 CD164 CD200 CD302 CD72 CD74 CD79A CD8A CDC25A CDC25B CDC37 CDC7 CDCA3 CDCA4 CDCA8 CDH2 CDH3 CDH4 CDK1 CDK18 CDK19 CDK5 CDK5R1 CDK6 CDK7 CDK9 CDKL3 CDKN2D CDKN3 CDON CDS2 CEBPA CEBPD CEBPZ CELF3 CENPA CENPE CEP162 CEP164 CEP70 CEP72 CEP83 CERK CES1 CETN3 CFAP410 CFAP46 CFAP74 CFDP1 CFLAR CGREF1 CGRRF1 CHAC1 CHAF1B CHCHD2 CHCHD7 CHD3 CHEK2 CHGB CHKB CHM CHMP2B CHMP3 CHMP5 CHN1 CHN2 CHP2 CHPF CHPT1 CHRNA10 CIAO3 CIT CKAP5 CLASRP CLCN6 CLDN18 CLDN8 CLEC16A CLEC1A CLEC4A CLIP3 CLK3 CLN8 CLNS1A CLP1 CLPTM1 CLPX CLTCL1 CMPK1 CMTM6 CNIH1 CNKSR1 CNKSR2 CNNM4 CNOT4 CNR1 CNTLN COA1 COCH COL16A1 COL5A3 COL6A2 COL8A2 COL9A3 COLQ COMMD4 COMMD8 COMP COPS2 COPS4 COQ10B COQ8A CORIN COX17 COX5A CPA3 CPED1 CPLANE1 CPLX2 CPNE3 CPNE6 CPSF6 CPVL CRAT CRELD2 CRIP1 CRK CRLF3 CRTAP CRY2 CRYBG2 CSE1L CSGALNACT1 CSNK1E CSRNP2 CST3 CTBS CTCF CTH CTLA4 CTNNAL1 CTNNB1 CTNNBIP1 CTNND1 CTPS1 CTR9 CTSA CTSC CTSS CUEDC1 CUX2 CXCL1 CXCL10 CXCL2 CXXC1 CYB561 CYB561D2 CYBA CYBC1 CYFIP1 CYP2D6 CYP2J2 CYP4F11 CYP4F3 CYTH1 DAG1 DARS1 DARS2 DAXX DBF4 DBF4B DCAF15 DCAF17 DCHS1 DCK DCLK2 DCP1A DCPS DCTD DCTN1 DCTN5 DCTPP1 DCXR DDIT4 DDN DDR1 DDX10 DDX18 DDX31 DDX39A DDX42 DDX54 DECR1 DELE1 DENND2D DENND5B DENND6B DFFB DGCR2 DGKD DGKG DHCR7 DHDDS DHRS3 DHRS7 DHX16 DHX29 DHX32 DIP2C DIPK2B DKK3 DLGAP5 DLK1 DLST DMAC2L DMD DMTF1 DMXL2 DNAJA1 DNAJB1 DNAJB2 DNAJB4 DNAJB9 DNAJC3 DNAJC8 DNAJC9 DNAL4 DNASE2 DNM1 DOCK3 DOCK5 DOK3 DOLK DOLPP1 DPF3 DPH2 DPP3 DRC11 DRC4 DSG2 DST DUS1L DUSP14 DUSP22 DUSP6 DVL3 DYNC1LI1 DYNC2H1 DYNC2LI1 DYNLT3 DYRK3 E2F2 E2F8 E4F1 EBF2 ECD ECM2 EDEM1 EED EEF1A1 EEF1B2 EEIG1 EFCAB11 EFCAB14 EFCC1 EFNA3 EFNB3 EGF EGFL6 EGFR EGLN3 EGR2 EHMT2 EIF1B EIF2B3 EIF2D EIF3B EIF3D EIF3E EIF3F EIF3J EIF3K EIF4A1 EIF4A3 EIF4EBP1 EIF4G2 EIF5A2 ELAVL1 ELN ELOC ELOVL1 ELOVL4 ELP1 EMC3 EMC7 EMC9 EMP1 ENDOG ENO1 ENTREP3 EPAS1 EPB41L4B EPB41L5 EPHA2 EPHB1 EPM2A EPN2 EPRS1 EPS15L1 ERAP2 ERBB3 ERG28 ERGIC2 ERLIN1 ERMAP ERN1 ERO1A ERO1B ERP44 ESPL1 ESR2 ESRRG ESYT1 ETFB ETNK1 ETS2 EVI5 EVL EWSR1 EXOSC8 EXOSC9 EZH1 EZH2 F2RL1 FAAP100 FABP4 FABP7 FADS1 FAF1 FAIM FAM120A FAM171A1 FAM174C FAM20B FAM216A FAM32A FAM8A1 FAN1 FANCI FARP1 FBXL18 FBXL5 FBXO11 FBXO42 FBXW11 FCHO1 FCMR FDXR FEN1 FERMT2 FERRY3 FEZ2 FEZF2 FGFR3 FH FHIP2B FHOD3 FIG4 FKBP11 FKBP14 FKBP1B FKBP3 FKBP8 FLI1 FLNA FLT3 FLT4 FMO4 FOSB FOSL1 FOSL2 FOXF2 FOXI1 FOXJ3 FOXO4 FRMD4A FRMD4B FRMPD4 FRS2 FRS3 FRY FSD1 FTSJ3 FUT1 FXYD6 FYN FZD7 FZR1 G6PC3 GAA GAB1 GABBR2 GABPB1 GABRA1 GABRA4 GAD1 GAD2 GADD45A GADD45B GAGE1 GAK GALNS GALNT11 GALNT7 GAREM1 GATA2 GATA3 GATD3 GBE1 GCH1 GCK GCLC GCN1 GDPD5 GET1 GFAP GFOD1 GGCX GID4 GINS1 GINS4 GIPC2 GJC2 GK3 GLA GLOD4 GLRX GLYR1 GM2A GMDS GMEB1 GMEB2 GMFB GMFG GMIP GMPR GNA11 GNA15 GNAI1 GNAI2 GNAI3 GNAZ GNB5 GNG12 GNG5 GNL3 GNL3L GNLY GOLGA5 GOLGA7 GOT1 GPATCH1 GPATCH2L GPATCH8 GPC1 GPC5 GPD2 GPER1 GPNMB GPR132 GPR137 GPR157 GPR176 GPR63 GPR65 GPRC5C GPRIN2 GPX3 GRAMD1C GRAP2 GRB10 GREB1 GREM1 GRIA4 GRIK1 GRIK4 GRIN1 GRM5 GRTP1 GSAP GSDMB GSS GSTM4 GSTZ1 GTF2E1 GTF2E2 GTPBP1 GTSE1 GUCY1A1 H1-2 H2AC25 H2BC11 H2BC12 H2BC21 H6PD HACD2 HARS1 HAUS3 HAUS5 HBB HCN2 HDAC1 HDAC2 HDAC6 HDAC9 HDHD3 HDHD5 HEATR1 HECTD3 HEMK1 HERC6 HES2 HEXB HGH1 HIF3A HIP1R HJURP HK2 HLA-B HLA-DMA HLA-DPA1 HLA-DQB2 HLA-DRA HLCS HLTF HLX HMGA2 HMGCL HMGCR HMMR HMOX1 HNRNPA2B1 HNRNPAB HNRNPC HNRNPD HNRNPDL HNRNPF HNRNPH1 HNRNPH3 HNRNPK HOXA10 HOXA6 HOXC10 HOXC5 HOXC6 HP HPCAL1 HPF1 HPRT1 HPS1 HRH3 HS2ST1 HS6ST1 HSD11B2 HSF1 HSP90B1 HSPA13 HSPA4 HSPA5 HSPA6 HSPB1 HSPB3 HSPB6 HSPB8 HSPD1 HTN3 HTR1E HTRA1 HYAL3 HYAL4 HYOU1 IARS1 ICAM1 ICAM3 ICAM5 ICMT ICOSLG ID2 ID3 IDS IER2 IER3 IER5 IFI6 IFRD1 IFT38 IGBP1 IGF1R IGF2BP2 IGF2BP3 IKBKB IKBKE IKBKG IKZF1 IKZF5 IL10RA IL11 IL13RA1 IL18R1 IL1B IL24 IL2RA IL2RG IL3RA IL4R ILKAP IMP3 IMPDH1 INA INPP1 INPP4B INPP5D INPP5J INSM1 INTS3 INVS IPO9 IQCE IQCK IQGAP1 IQSEC2 IRAK1 IRAK4 IRF1 IRF8 IRS1 IRX5 ISCU ISG15 ISG20 ISOC1 IST1 ISYNA1 ITFG1 ITGB1BP2 ITGB4 ITGB5 ITGB7 ITPR3 ITSN2 IZUMO4 JADE2 JCAD JHY JPH2 JPT1 JTB JUN KALRN KANK1 KANSL1L KARS1 KAT2B KAT6B KAZN KBTBD2 KCND1 KCNH6 KCNIP2 KCNJ6 KCNJ8 KCNJ9 KCNK1 KCNK2 KCNMB1 KCNMB4 KCNS3 KCTD14 KCTD15 KCTD20 KCTD5 KDELR2 KDELR3 KDM3B KDM4C KDM5A KDM5B KDM6B KEAP1 KHDRBS2 KIAA0319 KIAA0753 KIF11 KIF13B KIF14 KIF17 KIF18B KIF1C KIF20A KIF22 KIF2C KIF4A KIRREL1 KIT KITLG KLC1 KLC2 KLF11 KLF6 KLHDC2 KLHL12 KLHL21 KLHL24 KLHL27 KLHL3 KLHL9 KLK1 KLK6 KLK7 KLRD1 KLRG1 KMT2B KRI1 KRT10 KRT6A LAGE3 LAMA3 LAMC1 LAMTOR2 LAMTOR5 LAPTM4B LARP4 LASP1 LBR LCK LCMT2 LCN2 LDB2 LDLR LETM1 LETMD1 LFNG LGALS8 LGMN LHPP LILRA3 LIMD1 LIN37 LINS1 LIPA LMNB2 LMO4 LMOD1 LOXL1 LPAR2 LPGAT1 LPIN1 LRIG2 LRP10 LRP3 LRPAP1 LRRC2 LRRC20 LRRC32 LRRC59 LRRN2 LRRN3 LSG1 LSM2 LSM3 LSM6 LSP1 LSR LST1 LTBP4 LTF LUC7L3 LXN LY6G6C LY6H LYN LYPLA2 LYRM1 LYZ MACROH2A2 MAD2L1 MAGI2 MAK MAL MAN1A2 MAN2A1 MAN2B1 MAN2B2 MANF MAP1B MAP1LC3B MAP2K2 MAP2K5 MAP3K10 MAP3K11 MAP3K4 MAP4 MAP4K4 MAP7 MAPK10 MAPK14 MAPK7 MAPK8IP2 MAPKAPK2 MAPRE1 MAPRE3 MARK1 MAST1 MAST2 MAU2 MBD1 MBNL1 MBNL2 MBTPS1 MCC MCF2 MCM3 MCOLN1 MDH1 ME1 ME2 MEA1 MED1 MED23 MED25 MED9 MEGF6 MEGF8 MELK MET METAP1 METTL25B METTL5 MFAP3 MFAP5 MGAT2 MGAT4B MGLL MGP MGST2 MICALL1 MICALL2 MILR1 MINDY1 MINDY2 MKNK1 MKRN2 MLEC MLH1 MLLT11 MLST8 MLX MMACHC MMP1 MMP12 MMP15 MMP17 MMP19 MMP9 MNAT1 MNT MNX1 MOAP1 MOB1A MOB3B MOBP MOCS1 MOG MOGS MOK MORC2 MPHOSPH10 MPP2 MPPED1 MPPED2 MPRIP MRAS MRC2 MROH7 MRPL17 MRPL19 MRPL2 MRPL23 MRPL24 MRPL39 MRPL40 MRPL42 MRPL46 MRPS11 MRPS14 MRPS30 MRPS35 MRPS7 MS4A2 MSH2 MSH3 MSR1 MSRA MT3 MTCL2 MTFR1 MTHFD1 MTHFD2 MTMR4 MTMR9 MTPAP MTSS2 MUS81 MVB12B MVP MXI1 MXRA8 MYBL1 MYBL2 MYC MYCBP MYCBP2 MYF5 MYNN MYO10 MYO1E MYO5A NAA10 NAA50 NAAA NAALADL1 NAGLU NAP1L1 NAP1L4 NARS2 NAT1 NAV2 NBL1 NBN NBR1 NCAPG NCAPG2 NCBP1 NCBP3 NCDN NCF2 NCKIPSD NCOA3 NCOA6 NCOR2 NDEL1 NDOR1 NDRG3 NDST3 NDUFA3 NDUFAF3 NDUFAF4 NDUFB3 NDUFV2 NEB NECAB2 NECAP1 NEK11 NEK2 NEK3 NETO2 NEU1 NEUROD2 NEUROD6 NFATC2IP NFATC3 NFATC4 NFE2L1 NFE2L3 NFKB2 NFKBIA NFKBIB NFKBIE NFKBIL1 NFU1 NHERF1 NHLH1 NHP2 NIPA2 NIPBL NIPSNAP3B NISCH NIT1 NIT2 NKTR NKX3-1 NLE1 NLGN4Y NLK NLRP2 NLRP3 NME4 NME7 NMI NNT NOC2L NOD2 NOL3 NOLC1 NONO NOP10 NOP16 NOTCH1 NOTCH2 NOTCH4 NOVA2 NPC1 NPEPL1 NPHP4 NPM3 NPR3 NPY NQO1 NR0B2 NR1H2 NR2E1 NR3C2 NR4A1 NR6A1 NRBF2 NRDC NRDE2 NRL NRP1 NRSN2 NSD3 NSMAF NSMCE4A NT5DC2 NTRK2 NTSR2 NUCB1 NUCB2 NUCLEOLIN NUDCD3 NUDT3 NUDT9 NUMA1 NUP107 NUP153 NUP214 NUP43 NUP54 NUP58 NUP62 NUP88 NUP98 NUPR1 NXF3 NXPH4 OAT OAZ2 ODF2 ODR4 OGDHL OGFOD3 OGG1 OLA1 OLR1 OPLAH OPRL1 ORAI2 ORC3 ORC4 ORC6 ORMDL2 OS9 OSBP2 OSBPL2 OSBPL9 OVOL1 OXCT1 OXSR1 OXTR P2RY13 P3H1 P4HA1 P4HTM PABPC4 PACC1 PACSIN3 PADI2 PAFAH1B3 PAFAH2 PAIP2B PAK1 PAK6 PAN2 PANK3 PAPOLG PARD3 PARL PARP12 PARP16 PARP2 PARP3 PARP6 PARVB PAX5 PAXBP1 PBK PBXIP1 PCBD1 PCBP2 PCBP4 PCCB PCDH7 PCDHA9 PCDHB11 PCDHB3 PCM1 PCMT1 PCNP PCOLCE2 PCSK2 PCSK5 PCYOX1L PCYT2 PDCD4 PDCD6 PDCD6IP PDE1B PDE2A PDE5A PDE6D PDE7B PDE8B PDGFA PDGFD PDGFRB PDHX PDK2 PDLIM2 PDZD7 PECR PELI1 PEX11A PEX13 PEX16 PFKL PFKP PGAM1 PGAP1 PGD PGGT1B PGLYRP4 PGM1 PGM3 PGPEP1 PGRMC1 PHACTR2 PHB1 PHC1 PHF21A PHF8 PHGDH PHKB PHKG2 PHLDA1 PI4K2A PI4KA PIDD1 PIGB PIGH PIK3CA PIK3R3 PIK3R5 PIKFYVE PILRA PILRB PKD2 PKIG PKM PKP2 PLA2G15 PLA2G2A PLAAT4 PLAG1 PLCB3 PLCB4 PLCD1 PLCG1 PLCH2 PLEKHA2 PLEKHB2 PLEKHJ1 PLEKHO2 PLK1 PLK3 PLN PLOD3 PLP1 PLPP3 PLS1 PLSCR1 PLXNB2 PMAIP1 PMEL PMEPA1 PMPCA PNKP PNMT PNPLA4 PNRC1 POFUT1 POLB POLD4 POLE POLE2 POLR2C POLR2F POLR2G POLR2H POLR3D POLR3K POM121 POMT1 POMT2 POR POU2F1 POU3F1 POU3F2 POU6F1 PPBP PPCS PPFIA2 PPIC PPIH PPIP5K2 PPM1B PPME1 PPOX PPP1CC PPP1R13B PPP1R14B PPP1R15A PPP1R17 PPP1R37 PPP1R8 PPP2CB PPP2R2A PPP2R5A PPP6R2 PPT1 PRAF2 PRC1 PRCP PRDM1 PRDM13 PRDM2 PRDX4 PRKAR1B PRKAR2B PRKCD PRKCH PRKCQ PRKRA PRKX PRMT1 PRMT5 PRMT7 PRODH PROS1 PRPF40A PRPS2 PRRC2C PRSS21 PRSS22 PRSS23 PRSS8 PSKH1 PSMA1 PSMA4 PSMB2 PSMB3 PSMC2 PSMC3 PSMD12 PSMD13 PSMD6 PSMD9 PSME1 PSME2 PSME3IP1 PSMG1 PSMG2 PTBP1 PTBP2 PTCD2 PTCH2 PTDSS1 PTER PTGES2 PTGES3 PTGFR PTGS1 PTK2B PTK7 PTMA PTPA PTPN1 PTPN14 PTPN6 PTPRB PTPRN PTPRO PTPRU PTPRZ1 PTTG1 PUM1 PUM3 PVR PWP2 PXN PYGL QKI RAB11B RAB17 RAB21 RAB23 RAB27A RAB32 RAB3GAP1 RAB4A RAB5C RAB5IF RABAC1 RABGGTB RABIF RABL3 RACGAP1 RAD1 RAD51 RAD51AP1 RAD9A RAE1 RALYL RANBP10 RAPGEF3 RAPGEF4 RAPGEF5 RARRES1 RASGRP1 RBBP4 RBBP5 RBBP6 RBBP7 RBFOX1 RBKS RBM14 RBM15 RBM28 RBM41 RBM6 RBMS1 RCN1 RCN2 RDH11 RDX REEP2 REEP4 REL RELB REM1 RERE RFC3 RFC4 RFNG RFTN1 RFXAP RGP1 RGS10 RGS16 RGS2 RGS5 RHOG RHOT1 RIC3 RIGI RIN3 RIPK1 RIPK4 RLN2 RMDN1 RNASE6 RNASEH1 RNASEH2A RNASEL RNASET2 RNF10 RNF125 RNF187 RNF208 RNF44 RNGTT RNMT ROBO4 ROGDI RPA1 RPA3 RPAP2 RPL11 RPL18 RPL19 RPL24 RPL31 RPL34 RPL35A RPL36 RPL36AL RPL39L RPL7 RPS15A RPS27 RPS6KA2 RPS6KA6 RPS9 RPSA RRAD RRP12 RRP8 RSAD2 RSU1 RTF2 RTRAF RUSC2 RUVBL1 RUVBL2 RWDD1 RXYLT1 RYR2 RYR3 S100A13 S100A2 S1PR5 SACK1E SACM1L SAFB2 SAMD14 SAMD4B SAMM50 SAP30L SATB1 SAYSD1 SCAMP3 SCAMP5 SCARF1 SCCPDH SCD SCN1B SCN2B SCN3B SCNN1A SCP2 SCRN3 SCYL3 SDC4 SDCBP SDHC SDR39U1 SEC11A SEC23A SEC23IP SEC24A SEC24B SEC31A SEC62 SEL1L SELL SELP SEMA3C SEMA3F SEMA4A SEMA4D SEMA4G SEMA6B SERINC3 SERINC5 SERPINB13 SERPINB8 SERPINE1 SESN1 SETD1B SETD4 SETDB1 SF3A3 SF3B3 SFPQ SFRP4 SFXN1 SGCA SGCB SGSM2 SGTA SH2B1 SH2B2 SH2D1A SH3GL2 SH3PXD2A SH3TC2 SHC1 SHCBP1 SHFL SHLD2 SHMT2 SHQ1 SIAH2 SIDT1 SIDT2 SIGLEC9 SINHCAF SIPA1L1 SIRPA SIRT2 SIRT3 SIRT4 SIRT5 SIRT6 SIVA1 SIX1 SKIC8 SKP1 SLC11A1 SLC14A1 SLC14A2 SLC16A2 SLC16A3 SLC1A3 SLC1A4 SLC20A1 SLC25A1 SLC25A13 SLC25A15 SLC25A23 SLC25A28 SLC25A3 SLC25A5 SLC27A2 SLC27A5 SLC27A6 SLC28A3 SLC2A5 SLC2A6 SLC35A1 SLC35A3 SLC35B1 SLC35C1 SLC35E2B SLC37A4 SLC38A6 SLC38A7 SLC3A2 SLC4A1AP SLC4A7 SLC5A1 SLC6A12 SLC6A9 SLC7A4 SLC9A1 SLC9A2 SLC9A7 SLCO2A1 SLCO3A1 SLIRP SLITRK5 SLK SMAD2 SMAD3 SMAGP SMARCC1 SMARCD1 SMC1A SMC2 SMNDC1 SMPD1 SMU1 SMURF1 SMURF2 SNAP25 SNAPC5 SNCAIP SNCB SNF8 SNRNP40 SNRPE SNRPF SNRPN SNW1 SNX11 SNX13 SNX16 SNX27 SOAT1 SOCS2 SOCS7 SOD2 SORBS3 SORT1 SOS2 SOX2 SPAG4 SPAG7 SPAG9 SPART SPATA7 SPDEF SPDL1 SPG21 SPG7 SPIDR SPINT1 SPON2 SPP1 SPSB1 SPTAN1 SPTB SPTLC2 SQOR SREBF2 SRM SRPX2 SRR SRRT SRSF7 SS18L2 SSBP1 SSBP2 SSX7 ST18 ST3GAL1 ST3GAL5 ST7 ST8SIA4 STAMBP STAP2 STAR STAT2 STC1 STEAP1 STIMATE STK17A STK17B STK3 STK4 STMN3 STMN4 STRAP STRN STS STX12 STX16 STX6 STX8 STXBP1 SULF1 SULT1A1 SUMO3 SUPT16H SUPT20H SUPT7L SUSD4 SUV39H1 SVEP1 SYK SYMPK SYN1 SYNCRIP SYNDIG1 SYNE1 SYNE3 SYNJ1 SYNM SYNRG SYP SYT5 SZT2 TAC3 TACC3 TACO1 TAF1 TAF1C TAF4B TAF7 TANC2 TAP1 TAP2 TAPBP TARBP1 TARDBP TAS2R16 TASOR2 TATDN2 TBC1D16 TBC1D17 TBC1D31 TBC1D8B TBK1 TBKBP1 TBP TBPL1 TBR1 TBX1 TBX2 TBXA2R TCERG1 TCF25 TCL1A TCTN1 TDP1 TECPR2 TECR TENM4 TERF2IP TERT TESK2 TEX261 TF TFAP4 TGFB1I1 TGFBR2 TGIF1 TGOLN2 THADA THBS1 THOC2 THSD7A THTPA TIAL1 TIAM1 TICAM1 TIMCC TIMM13 TIMM22 TIMM44 TIMM50 TIMP2 TIPARP TJP1 TJP3 TLL2 TLN2 TLR3 TLR4 TLR5 TLR8 TM9SF2 TMA16 TMC6 TMCC2 TMED3 TMED5 TMED9 TMEM100 TMEM109 TMEM11 TMEM177 TMEM184C TMEM185B TMEM187 TMEM208 TMEM259 TMEM33 TMEM38B TMEM97 TMPO TMPRSS4 TMX1 TNC TNFAIP3 TNFRSF10B TNFRSF11A TNFRSF17 TNFRSF1B TNFRSF21 TNFRSF4 TNFSF14 TNFSF9 TNIP1 TNK1 TNKS2 TNN TNNC1 TNNI3 TOM1L1 TOMM34 TOMM40 TOP2A TOX TP53BP1 TP53BP2 TPGS2 TPM1 TPP1 TPST2 TPX2 TRA2A TRAF3 TRAFD1 TRAPPC2L TRAPPC3 TRAPPC6A TRAPPC9 TREM1 TRIB1 TRIB3 TRIM23 TRIM25 TRIM26 TRIM28 TRIM45 TRIM46 TRIM5 TRIM66 TRIP11 TRMT1 TRMT11 TRMT2A TRPC6 TSC1 TSC2 TSC22D2 TSC22D3 TSEN2 TSGA10 TSPAN3 TSPAN4 TSPAN8 TSPAN9 TSR1 TTC3 TTK TTLL5 TTYH1 TUBB3 TUFT1 TULP3 TWF2 TWSG1 TXNDC15 TXNIP TXNRD1 TYMP TYW2 UAP1L1 UBA1 UBE2C UBE2D2 UBE2L3 UBE2Q1 UBE2Z UBE3B UBE4A UBL3 UBQLN2 UBR2 UBR7 UBXN1 UBXN7 UCHL3 UCK2 UCKL1 UFC1 UFL1 UGCG ULK1 UMPS UNC119 UNC5B UNC5C UPF2 UQCC1 UQCRFS1 USF2 USP10 USP12 USP18 USP27X USP6NL USP7 UTP11 UTP6 VAC14 VAMP1 VANGL1 VAPA VAPB VAV3 VBP1 VCP VCPIP1 VCPKMT VGLL4 VLDLR VPS13B VPS13C VPS26A VPS26C VPS4A VPS53 VRK1 WAPL WBP4 WDR12 WDR33 WDR43 WDR45 WDR47 WDR6 WDR7 WDR74 WDR76 WFDC1 WFS1 WHRN WIF1 WIPF2 WIPI2 WNT5A WNT7A WRN WSB1 WTAP WWC2 XAF1 XDH XPO7 XPOT XRCC5 YEATS4 YIPF2 YJU2 YJU2B YLPM1 YME1L1 YPEL5 YRDC YTHDF1 YTHDF2 YWHAB YWHAE ZBED2 ZBTB22 ZBTB24 ZBTB3 ZBTB39 ZC3H3 ZC3H4 ZC4H2 ZCCHC4 ZCCHC8 ZDHHC14 ZDHHC7 ZEB1 ZER1 ZFAND6 ZFHX2 ZFP2 ZFP36 ZFYVE26 ZHX3 ZIC1 ZMIZ1 ZMYM2 ZMYND8 ZNF10 ZNF12 ZNF124 ZNF143 ZNF146 ZNF154 ZNF174 ZNF180 ZNF207 ZNF222 ZNF224 ZNF226 ZNF239 ZNF254 ZNF274 ZNF277 ZNF318 ZNF324 ZNF34 ZNF343 ZNF350 ZNF444 ZNF510 ZNF518A ZNF589 ZNF614 ZNF672 ZNF688 ZNF696 ZNF7 ZNF711 ZNF75D ZNF783 ZNHIT3 ZNRD2 ZSCAN31 ZSCAN5A ZSWIM1 ZWILCH ZZEF1

Column: Table1.XLSX-target_module_up_symbol-Unnamed_240
Caption: Click here for additional data file
Genes (2313): A2M AACS AAK1 AAMDC AARS1 ABCA1 ABCB9 ABCC5 ABCE1 ABCF1 ABCF3 ABCG4 ABHD10 ABHD6 ABHD8 ACAA1 ACAD10 ACAP2 ACAT1 ACLY ACOT11 ACOT9 ACOX1 ACP1 ACP5 ACTL6B ACTN3 ACTR5 ACVR1 ACVRL1 ADAM17 ADAM30 ADAMTSL4 ADAP1 ADAR ADARB2 ADAT1 ADCY9 ADGRA2 ADGRA3 ADGRB1 ADH1A ADH5 ADISSP ADO AFF1 AFG2B AGAP2 AGBL5 AGER AGK AGL AGPAT4 AGR2 AHSA1 AIMP1 AIMP2 AIRIM AK2 AKR1C1 AKR1C3 AKR7A2 AKTIP ALAD ALDH18A1 ALDH1A1 ALDH3A2 ALDOA ALDOC ALG5 ALOXE3 ALPK3 AMD1 AMDHD2 AMT ANAPC1 ANAPC13 ANGEL2 ANGPTL2 ANKMY1 ANKRA2 ANKRD10 ANKRD2 ANKRD26 ANKRD49 ANO10 ANO2 ANO3 ANP32B ANP32E ANXA5 ANXA7 AP1S2 AP2S1 AP5Z1 APBA2 APOBEC2 APOBR APOE APOL6 APPBP2 AQP1 AQP3 ARAP1 ARF5 ARFGEF1 ARFIP2 ARGLU1 ARHGAP1 ARHGAP19 ARHGAP33 ARHGAP45 ARHGAP5 ARHGEF10L ARHGEF16 ARHGEF4 ARHGEF7 ARID3A ARID4B ARID5B ARIH2 ARL1 ARL14 ARL6IP4 ARL6IP5 ARMC9 ARPC1A ARPC1B ARPC5L ARPP19 ARSB ARSD ASAP3 ASB13 ASB9 ASF1B ASIC3 ASPM ASPN ATAD2 ATAD2B ATAT1 ATF1 ATF3 ATF5 ATF6 ATG4A ATP13A3 ATP1A2 ATP1A3 ATP1B1 ATP2B1 ATP2C2 ATP5MC1 ATP5MC3 ATP5PB ATP6V0A1 ATP6V1F ATP8A1 ATR ATRNL1 ATXN7L3B AURKB AVL9 AXIN1 B3GALT4 B4GAT1 BAG3 BAG5 BAG6 BAK1 BAZ1A BBIP1 BBLN BBS9 BCAN BCAP31 BCAR3 BCCIP BCL7A BCL7B BCLAF1 BEAN1 BGN BHLHE40 BHMT2 BICC1 BID BIN3 BIRC5 BLCAP BLMH BLNK BLTP2 BLZF1 BMAL2 BMP4 BMP5 BMPR2 BNC2 BNIP3 BPGM BRCA1 BRD2 BRD3OS BRD4 BRD7 BRD9 BRINP1 BRSK2 BRWD1 BSN BST2 BTG2 BTN3A1 BUB1B BUB3 BUD23 BZW1 C10orf95 C11orf24 C1GALT1C1 C1QBP C1QTNF1 C1R C1RL C1orf115 C1orf159 C1orf174 C1orf216 C2CD2 C2CD2L C2CD3 C2CD5 C2orf68 C5 C5orf15 C6orf47 C9orf78 CA4 CAB39 CAB39L CABIN1 CACFD1 CACNA1G CACNA1H CACNA1I CACNB1 CACNB4 CACNG2 CACNG3 CAD CADM3 CALCOCO1 CALCRL CALM3 CALU CAMK1G CAMK2B CAMK4 CAMKV CAND2 CAPG CAPN15 CAPN5 CAPN7 CAPNS1 CAPZA2 CARD10 CARF CARM1 CARS1 CASC3 CASD1 CASK CASP1 CASP10 CASP2 CASS4 CBFA2T2 CBFB CBLB CBR1 CBR4 CBS CBX3 CBX7 CCDC134 CCDC170 CCDC177 CCDC22 CCDC25 CCDC28A CCDC59 CCDC85B CCDC86 CCDC92 CCL2 CCL21 CCL4 CCL5 CCL8 CCNA1 CCNA2 CCNB2 CCND1 CCNF CCNG1 CCNG2 CCNH CCNJL CCNL1 CCP110 CCPG1 CCRL2 CCS CCT4 CCT7 CD151 CD22 CD2AP CD53 CD59 CD83 CD93 CDC14A CDC14B CDC42SE1 CDCA4 CDCP1 CDH1 CDH11 CDH13 CDH15 CDH2 CDH22 CDH3 CDH8 CDIP1 CDK1 CDK10 CDK19 CDK2 CDK2AP2 CDK6 CDKN3 CDON CDS2 CEACAM6 CEBPA CEBPD CEBPZ CEMIP2 CENPA CENPE CENPM CENPO CEP104 CEP164 CEP170 CEP350 CEP68 CEP72 CERK CES1 CES2 CETN3 CFAP20 CFAP410 CFB CFLAR CGRRF1 CHEK1 CHEK2 CHERP CHIC2 CHKB CHMP1A CHMP1B CHMP2A CHMP3 CHMP6 CHN1 CHP1 CHRNA10 CHST11 CHST15 CHSY1 CIAO3 CILK1 CIRBP CISD1 CISH CIT CKAP5 CKB CKLF CKMT2 CKS2 CLCN6 CLCN7 CLDND1 CLEC10A CLEC16A CLEC5A CLK3 CLK4 CLN3 CLP1 CLPB CLPTM1 CLPX CLTA CLTC CMC2 CNIH1 CNNM4 CNOT3 CNPY3 CNR2 CNTNAP1 COA1 COA7 COL17A1 COL3A1 COL4A5 COL6A3 COL8A2 COLQ COMMD8 COPA COPB2 COPS5 COPS7A COPZ2 COQ2 COQ6 COQ9 CORO1C COX10 COX15 COX5A COX6C CPED1 CPNE6 CPOX CPSF6 CPT1A CPT2 CPTP CPVL CRB1 CREB3 CRELD1 CRHR1 CRIP1 CRIPT CRK CRY2 CRYBG2 CSDC2 CSE1L CSF2 CSF3 CSGALNACT1 CSNK1G1 CSPP1 CSTB CSTPP1 CTBP2 CTF1 CTLA4 CTNNAL1 CTNS CTSE CTSF CTSL CTSS CTSW CTSZ CUEDC2 CUL4A CUL9 CUTC CWC25 CXCL12 CXCL3 CXCL5 CXCL8 CXCR4 CYB561 CYB5R1 CYB5R3 CYFIP2 CYP11A1 CYP2D6 CYP2R1 CYP39A1 CYP46A1 CYP51A1 CYRIA CYTH2 CYTIP DAGLA DBF4B DCAF4 DCHS1 DCK DCLK2 DCTD DCTN2 DCUN1D2 DCX DDB2 DDIT3 DDR1 DDX10 DDX24 DDX39A DDX42 DDX46 DDX60 DECR1 DEK DELE1 DENND2D DENND4C DENND5A DENR DEPDC5 DESI2 DET1 DFFB DGCR2 DGKG DGKQ DHDDS DHX57 DHX8 DIMT1 DKC1 DKK3 DMAC2 DMPK DMTF1 DMXL1 DMXL2 DNAAF11 DNAH17 DNAI4 DNAJA2 DNAJB1 DNAJB2 DNAJB4 DNAJB9 DNAJC10 DNAJC16 DNAJC2 DNAJC3 DNAJC6 DNASE1 DNM1 DNMT3B DNPEP DNPH1 DNTTIP2 DOC2A DOCK1 DOCK10 DOCK9 DOK3 DOK5 DOLK DPP3 DPY19L1 DPY19L4 DRAM1 DRAP1 DTWD1 DTX4 DTYMK DUSP14 DUSP3 DUSP5 DUT DYM DYNC1LI1 DYRK1B DYRK3 DZIP3 E2F1 E2F2 E2F3 E2F4 EAPP ECD ECHS1 ECPAS EEA1 EED EEIG1 EFR3B EGF EGFR EGR1 EGR3 EHBP1 EHD2 EHD3 EIF2AK1 EIF2AK3 EIF2B1 EIF2S1 EIF3D EIF3E EIF4A1 EIF4A3 EIF4E EIF4EBP1 EIF4G1 EIF5 ELAC2 ELAVL1 ELF1 ELF4 ELK3 ELL2 ELMO2 ELOC ELOVL6 ELSPBP1 EMC7 EMC8 ENO2 ENOX1 ENSA ENTPD1 ENTPD3 EPB41L2 EPCAM EPHB1 EPHX2 EPM2A EPN2 EPN3 EPOR EPRS1 EPS15L1 EPS8 ERAP2 ERBB4 ERC2 ERCC1 ERCC6L ERF ERG28 ERN1 ERO1A ESD ESPL1 ETFB ETV6 EVI5 EVL EWSR1 EXD2 EXOC1 EXOSC8 EXOSC9 EXTL3 EZH1 FABP5 FAF2 FAIM FAM107A FAM111A FAM120A FAM124B FAM20B FAM216A FAM3A FANCE FANCG FAS FASTKD3 FBLN2 FBXL12 FBXL18 FBXO41 FBXO7 FBXW11 FBXW7 FCGR2B FCHO1 FDFT1 FEN1 FERRY3 FEZ2 FFAR3 FGD1 FGF12 FICD FIG4 FKBP14 FKBP3 FKRP FKTN FLOT2 FLT3 FLT4 FMO5 FOS FOSL1 FOSL2 FOXJ2 FOXJ3 FOXN1 FOXO3 FOXO4 FOXP3 FPGS FPR3 FRAT2 FRG1 FRMPD4 FRY FRZB FSD1 FTH1 FUBP1 FUS FXYD3 FZD10 FZD6 FZD7 GAA GABARAPL1 GABBR2 GABRA1 GABRA4 GABRA5 GABRB1 GABRB3 GABRD GABRG2 GAGE1 GAL3ST4 GAN GAPVD1 GAREM1 GARRE1 GAS2L1 GAS6 GATA2 GATB GBE1 GBP2 GCA GCAT GCC2 GCFC2 GDPD5 GEMIN6 GET1 GFOD1 GFPT1 GFUS GGNBP2 GGPS1 GHR GID4 GIMAP6 GINS4 GLB1 GLDC GLOD4 GLRX GLRX3 GLS GLT8D2 GMDS GMFB GMNN GNA11 GNA15 GNAI2 GNB5 GNG10 GNG13 GNPDA1 GOLPH3L GP5 GPATCH2L GPATCH3 GPATCH8 GPC1 GPER1 GPI GPLD1 GPN3 GPR137B GPR171 GPR176 GPR20 GPR63 GPRC5A GPRIN2 GRB10 GRHL2 GRIA1 GRIK5 GRIN1 GRIN2C GRPEL1 GRSF1 GRTP1 GSDMB GSR GSTA1 GSTA3 GSTZ1 GTF2A2 GTF2E2 GTF2H1 GTF2H5 GTF3A GTPBP4 GTSE1 GUCY1A1 GUCY1B1 GYG1 GYPC GYS1 H2AZ2 H2BC11 H2BC21 H2BC9 HACD2 HAUS4 HBB HBP1 HCCS HCFC1R1 HCN2 HDAC1 HDAC11 HDAC5 HDAC6 HDDC2 HDGFL3 HDHD5 HEATR6 HECTD3 HEG1 HEPH HERC6 HERPUD1 HEXA HIC2 HINFP HIPK3 HIRIP3 HJURP HK3 HLA-A HLA-B HLA-C HLA-DMA HLA-DQA1 HLA-DQB2 HLA-DRA HLA-F HLTF HLX HMGA2 HMGCL HMGCS1 HMGN2 HMGXB3 HMOX1 HNRNPA2B1 HNRNPA3 HNRNPAB HNRNPC HNRNPDL HNRNPF HNRNPR HOMER2 HOMER3 HOXA4 HOXA5 HOXB7 HOXC6 HP HPCA HPCAL4 HPS1 HPS5 HPS6 HRK HS1BP3 HS2ST1 HS6ST1 HSD11B2 HSD17B10 HSD17B12 HSD17B6 HSD17B7 HSF2 HSP90B1 HSPB7 HSPD1 HSPE1 HSPH1 HTATSF1 HTR1E HTR2A HTRA1 HTT HYOU1 IARS1 IARS2 ICAM1 ICAM3 ICAM5 ICMT ID2 IDE IDS IDUA IER3 IER5 IFIH1 IFIT2 IFIT3 IFRD1 IFT27 IGF2BP2 IGFBP3 IGFBP4 IGFBP5 IGHMBP2 IGSF9B IKBKB IKBKE IKZF5 IL10 IL13RA1 IL15RA IL1A IL1B IL1RAPL1 IL2RA IL4R IMP3 IMP4 IMPA2 IMPDH1 IMPDH2 INAVA ING2 INPP1 INPP4B INPP5J INSIG1 INTS13 INTS15 INTS9 IP6K1 IPO5 IPO7 IPO9 IQCK IQGAP2 IQSEC3 IRAK3 IRF7 IRX5 ISCU ISG20 ITGA8 ITGA9 ITGB1BP1 ITGB1BP2 ITGB2 ITGB3 ITK ITPA ITPK1 ITPKA ITPR3 ITSN2 IZUMO4 JADE1 JADE2 JADE3 JCHAIN JRKL KANK2 KANK3 KANSL1L KANSL2 KAT2B KAT6A KATNA1 KCMF1 KCNAB2 KCNC4 KCNE4 KCNH6 KCNJ8 KCNK1 KCNK10 KCNK12 KCNK3 KCNMB3 KCNMB4 KCNN4 KCNV1 KCTD13 KCTD15 KCTD20 KCTD5 KCTD7 KDELR3 KDM4B KDM5A KDM5B KDR KHDC4 KHDRBS3 KHNYN KIAA0319 KIAA0753 KIF14 KIF16B KIF18A KIF1B KIF20A KIF23 KIF2A KIF2C KIF3A KIF5C KIT KLF3 KLF9 KLHDC2 KLHL2 KLHL21 KLHL24 KLHL25 KLHL26 KLHL9 KLRC3 KLRF1 KPNA4 KPNA5 KPNA6 KRCC1 KRT14 KRT2 KRT32 KRT75 KRT9 KYNU L1CAM LAMB1 LAMB2 LAMB3 LANCL1 LARP4 LARP6 LASP1 LAT2 LBR LCMT1 LEPR LGALS3BP LGALS8 LGMN LHCGR LHFPL2 LIG1 LILRB2 LILRB3 LIMK2 LIN37 LMAN2L LMBR1L LMOD1 LMTK1 LPAR1 LPGAT1 LPL LRBA LRIG2 LRP10 LRP1B LRP2BP LRRC1 LRRC15 LRRC17 LRRC8E LRRN2 LSM1 LSM3 LSM4 LSM6 LSM7 LSR LSS LTB4R LTF LY96 LYL1 LYN LYPLA1 LYVE1 MACROH2A2 MADCAM1 MAEA MAFB MAG MAGED1 MAGEL2 MAGOH MAK16 MALT1 MAMLD1 MAN1A1 MAN1A2 MAN2B1 MAN2B2 MANF MAOB MAP1LC3B MAP2 MAP2K1 MAP3K2 MAP3K3 MAP3K4 MAP3K7 MAP3K9 MAP4K1 MAP4K4 MAP7D1 MAPK10 MAPK1IP1L MAPK3 MAPK8IP2 MAPKBP1 MARF1 MARK4 MAST1 MAST2 MAST3 MATN1 MAU2 MBD4 MBNL2 MBTD1 MBTPS1 MBTPS2 MC4R MCCC1 MCM9 MCOLN1 MCPH1 MCTP1 MCTS1 MCUR1 MDC1 MDM2 ME2 MEAK7 MED1 MED13L MED14 MED17 MED8 MED9 MEIS2 MELK MEPCE MEST METAP1 METRN METTL16 MFAP1 MFAP5 MGAT3 MGLL MGMT MGST2 MICALL1 MID2 MIEF1 MINDY1 MINDY2 MKRN1 MKRN2 MLLT11 MLXIPL MMP1 MMP12 MMP24 MMP28 MMP9 MN1 MOB1A MOB3B MOCS2 MOCS3 MOG MOGS MORC4 MORF4L2 MOSPD3 MPHOSPH6 MPHOSPH9 MPP1 MPP2 MREG MRM1 MRM2 MRPL16 MRPL17 MRPL18 MRPL24 MRPL33 MRPL39 MRPL42 MRPS18B MRPS30 MRPS33 MRPS34 MRTO4 MSRA MT1M MTA1 MTAP MTCH2 MTHFD2 MTHFSD MTM1 MTRF1 MTSS2 MTX2 MUC5B MVD MVP MYBBP1A MYBL1 MYCBP2 MYCT1 MYDGF MYG1 MYH11 MYH14 MYL6B MYL9 MYLK MYLK3 MYO5A MYO9B MYOF MYOZ2 MZF1 N4BP3 NAA10 NAA15 NAB2 NABP1 NACC2 NAP1L1 NAXD NCAPG NCAPG2 NCBP1 NCDN NCF2 NCF4 NCK2 NCKIPSD NCLN NCOA3 NCOR2 NDC80 NDOR1 NDRG1 NDST3 NDUFA1 NDUFA3 NDUFB7 NDUFS1 NDUFS2 NDUFS8 NDUFV2 NECTIN1 NEMP1 NENF NEO1 NEU1 NEU3 NEUROD6 NF1 NF2 NFATC2IP NFATC4 NFE2L2 NFIL3 NFIX NFKBIB NFKBIE NFKBIL1 NGRN NHEJ1 NHP2 NIP7 NIPBL NIPSNAP1 NKRF NLGN4X NLRP1 NME4 NMI NMNAT2 NMT1 NOC3L NOL12 NOL3 NOL8 NOLC1 NOP53 NOSIP NOTCH1 NOTCH4 NPC1 NPC2 NPEPPS NPLOC4 NPM1 NPY NQO2 NR1H2 NR2C1 NR2F6 NR3C1 NR5A2 NR6A1 NRAS NRG2 NSA2 NSD1 NSD3 NSUN3 NTF3 NTRK2 NUCB2 NUCKS1 NUDT2 NUP42 NUP43 NUP62 NUP85 NUP88 NUPR1 NUSAP1 NXF1 NXPE3 NXPH4 NXT1 OAS3 OGDHL OGFOD2 OLA1 OLFML2B OMD OMG OPA1 OR10H3 OR12D3 ORC1 ORC3 ORM1 ORMDL2 OSR2 OSTM1 OXSR1 P3H2 P3H4 P4HA1 P4HA2 PABPC1 PACS1 PAFAH1B3 PAICS PAIP1 PAIP2B PAK1 PAK4 PALM PALS1 PAN2 PARP1 PARP11 PARP12 PARP2 PARP3 PATZ1 PAX8 PCBP1 PCDH9 PCDHA9 PCDHB11 PCDHB6 PCGF2 PCK2 PCMT1 PCNT PCNX1 PCSK1N PCSK7 PDCL PDE1B PDE1C PDE5A PDE8A PDGFA PDGFB PDHA1 PDHB PDHX PDIA5 PDLIM2 PDLIM4 PDPK1 PDS5A PDSS1 PDZD8 PEBP1 PELO PEPD PERP PEX10 PEX11A PEX11B PEX13 PGAP1 PGAP2 PGBD5 PGM1 PGP PHF21A PHGDH PHKB PHKG2 PHLDA1 PHLDA2 PHYHIP PI4K2A PI4KA PI4KB PID1 PIDD1 PIGA PIGB PIGG PIGP PIK3C2G PIK3R4 PIKFYVE PINK1 PIP4K2B PITPNA PITPNM1 PITRM1 PLA2G15 PLA2G4C PLAGL2 PLCB3 PLCE1 PLEKHA6 PLEKHF2 PLEKHJ1 PLEKHO1 PLGRKT PLK1 PLK4 PLOD2 PLOD3 PLP2 PLS1 PLSCR1 PLSCR3 PLXNA1 PLXNA2 PLXNB2 PMEPA1 PMPCB PMS1 PNISR PNKP PNN PNOC PNP PNPO PNRC1 POGZ POLA2 POLD1 POLD4 POLDIP2 POLE2 POLR1F POLR2C POLR2D POLR2F POLR2G POLR2H POLR3D POLR3K POMGNT1 POP4 POP5 POPDC3 POSTN POU3F2 PPIA PPIC PPIH PPIL2 PPM1G PPM1H PPOX PPP1CA PPP1CC PPP1R12B PPP1R13B PPP1R13L PPP1R15A PPP1R16B PPP1R8 PPP2CA PPP2R2A PPP2R3A PPP4R2 PPP6C PPWD1 PRC1 PRCC PRDM13 PRDM2 PRDX1 PRDX2 PREB PRIM2 PRKAG1 PRKAG2 PRKCB PRKCD PRKCH PRKCQ PRKCZ PRKRIP1 PRKX PRMT1 PRMT5 PRPF38B PRPF40A PRPF6 PRPS1 PRR15L PRR36 PRSS16 PRSS23 PRUNE1 PSKH1 PSMA3 PSMA4 PSMA6 PSMC3 PSMD10 PSMD11 PSMD14 PSMD6 PSMD8 PSME4 PSMF1 PTBP1 PTBP3 PTCD1 PTDSS1 PTGES PTGES3 PTGIR PTK2B PTP4A2 PTPA PTPN1 PTPN12 PTPN14 PTPN21 PTPN4 PTPN6 PTPRN PTPRO PTPRR PUM3 PURA PUS1 PUS7L PXMP2 PYGB PYGL R3HCC1L RAB11FIP2 RAB11FIP5 RAB15 RAB21 RAB27A RAB31 RAB33A RAB36 RAB38 RAB3A RAB3GAP1 RAB40B RAB40C RAB4A RAB5C RAB9A RABEP2 RAC2 RACGAP1 RAD51 RAD51C RAD52 RADX RAE1 RAF1 RANBP10 RANBP6 RANGAP1 RAP1A RAPGEF3 RAPGEF4 RARRES1 RARS1 RASA3 RASAL1 RASAL2 RASIP1 RASSF2 RB1 RBBP4 RBCK1 RBKS RBM14 RBM19 RBM25 RBM28 RBM41 RBM48 RBM5 RBMS2 RBP4 RBPMS RCAN3 RCBTB2 RCL1 RCN2 RCOR1 RDH11 REEP1 REEP4 RELB REPIN1 REPS2 RER1 RERGL RFC1 RFK RGL2 RGS12 RGS14 RGS2 RGS20 RGS3 RHBDL1 RHEB RHOQ RHOT1 RHOT2 RIC3 RIDA RIGI RIMS1 RIMS2 RING1 RINT1 RIPK1 RMDN1 RNASEH1 RNASEH2A RNASET2 RND1 RNF111 RNF114 RNF122 RNF123 RNF2 RNF31 RNF5 RNMT RNPEPL1 ROBO1 ROBO3 ROBO4 ROGDI RPA4 RPGRIP1L RPL11 RPL26L1 RPL36 RPL36AL RPL39L RPL6 RPLP1 RPN2 RPP38 RPRM RPS15A RPS25 RPS27 RPS27L RPS4Y1 RPS6KA1 RPS6KA2 RPS6KA6 RPUSD2 RRAD RRP8 RRS1 RSU1 RTCA RUBCN RUSC1 RUVBL1 RUVBL2 RXYLT1 RYBP RYR2 S100A2 SACM1L SACS SAE1 SAFB SALL1 SALL2 SAMD4B SAMD9 SAP30BP SASH1 SAT1 SATB1 SCAMP2 SCAMP4 SCAMP5 SCAND1 SCARB1 SCG2 SCML2 SCN1B SCN3A SCN3B SCN7A SCP2 SDAD1 SDCBP SDS SEC11A SEC24A SEC61A1 SEC61G SELL SEMA4D SEMA6B SEPHS1 SERBP1 SERGEF SERPINA7 SERPINB1 SERPINB13 SERPINH1 SERTAD2 SESN1 SF3B2 SF3B3 SF3B5 SFPQ SFXN1 SGCB SGCD SGPL1 SH2D3A SH3BP2 SH3PXD2A SH3TC2 SHC1 SHCBP1 SHFL SHISAL1 SHOC2 SIDT1 SIGLEC9 SIM1 SINHCAF SIPA1L3 SIRT1 SIRT3 SIRT4 SKIC2 SKIC8 SKP1 SLAMF7 SLC11A2 SLC12A6 SLC14A1 SLC14A2 SLC15A2 SLC16A7 SLC17A5 SLC19A2 SLC1A4 SLC24A2 SLC25A11 SLC25A15 SLC25A37 SLC25A4 SLC26A4 SLC27A2 SLC27A3 SLC27A6 SLC29A3 SLC2A6 SLC30A9 SLC35A2 SLC35A3 SLC35A5 SLC35B1 SLC35E2B SLC37A1 SLC37A4 SLC4A1AP SLC4A3 SLC4A8 SLC6A12 SLC6A9 SLC75A1 SLC8A2 SLC9A7 SLCO1A2 SLF2 SLIRP SLIT3 SLITRK3 SLPI SLTM SMAD1 SMAD2 SMAD6 SMARCA4 SMARCC1 SMC4 SMG8 SMNDC1 SMPD1 SMS SMURF2 SMYD3 SNAI1 SNAP25 SNCA SNED1 SNRNP25 SNRNP40 SNRNP70 SNRPA1 SNRPD1 SNRPF SNUPN SNW1 SNX11 SNX13 SNX16 SNX19 SNX6 SNX7 SOCS2 SOD1 SOD2 SORD SOX21 SOX3 SOX4 SP140 SPAG1 SPAG4 SPAG5 SPAG9 SPARCL1 SPATA20 SPATS2L SPCS3 SPP1 SPR SPRED2 SPRR1A SQLE SQOR SQSTM1 SREBF1 SREBF2 SRGAP3 SRM SRPRA SRRM1 SRRM2 SRSF3 SRSF6 SRSF7 SSBP2 SSNA1 SSPN SSR1 SSX7 ST3GAL1 ST3GAL5 ST6GAL1 ST8SIA1 STAM2 STAMBP STAP2 STAR STAT2 STAT6 STEEP1 STIMATE STK10 STK24 STK3 STOM STON1 STX12 STXBP1 STXBP6 SUCO SUMO3 SUN1 SUPT5H SUPT7L SUSD5 SUV39H1 SUZ12 SYF2 SYK SYMPK SYN1 SYNCRIP SYNGR1 SYNGR3 SYP SYT5 SZT2 TACC3 TADA3 TAF10 TAF11 TAF13 TAF1A TAF1C TAOK2 TAP1 TATDN2 TBC1D17 TBC1D31 TBC1D4 TBC1D5 TBC1D8B TBCB TBL2 TBL3 TBP TBX2 TBXA2R TCERG1 TCF7L2 TCFL5 TCIRG1 TCN1 TCTA TDP1 TDRD7 TEF TEK TERF2IP TEX264 TF TFEB TFIP11 TGFA TGFBR2 TGIF2 THAP3 THBD THEMIS2 THOC1 THUMPD1 TIA1 TICAM1 TIMM50 TIMM8A TIMM8B TIMP2 TIPARP TIPIN TJAP1 TLCD3A TM6SF1 TMC6 TMED10 TMEM100 TMEM106C TMEM109 TMEM11 TMEM115 TMEM120B TMEM131L TMEM140 TMEM158 TMEM168 TMEM184C TMEM242 TMEM260 TMEM33 TMEM39A TMEM40 TMEM41B TMEM43 TMEM51 TMEM53 TMEM59 TMEM87A TMEM8B TMOD2 TMPRSS4 TMUB2 TNC TNFAIP3 TNFRSF11B TNFRSF21 TNFRSF9 TNFSF10 TNFSF13 TNFSF8 TNKS2 TNN TNNI3K TOLLIP TOMM20 TOMM22 TOP2A TOP2B TOPBP1 TOR1A TOR1AIP1 TOR3A TPK1 TPMT TPO TPP1 TPRA1 TPRKB TPX2 TRAIP TRAK1 TRAK2 TRANK1 TRAPPC10 TRAPPC13 TRAPPC2 TRAPPC3 TRAPPC6A TREM2 TRHDE TRIAP1 TRIB3 TRIM23 TRIM31 TRIM32 TRIM38 TRIM45 TRIM46 TRIM62 TRIP11 TRMT1L TRMT61A TRMT61B TRPC6 TRPV4 TSC2 TSC22D1 TSC22D2 TSC22D3 TSEN2 TSGA10 TSHZ2 TSKS TSLIG3A TSNAXIP1 TSPAN3 TSPAN4 TSPAN6 TSSC4 TTBK2 TTC13 TTC9 TTK TTLL3 TTLL7 TUBG1 TULP4 TUT4 TWF2 TXK TXLNA TXN TXNDC9 TYMP TYR U2AF2 UBA52 UBAC1 UBE2A UBE2G1 UBE2G2 UBE2O UBE3B UBE4A UBFD1 UBQLN2 UBR5 UBR7 UCHL3 UFD1 UFL1 ULK1 UNC13A UPF3A UPK1A UQCR10 UQCRC1 UQCRFS1 URB2 URM1 USH1C USP1 USP10 USP12 USP33 USP34 USP36 USP47 USP6NL USP7 USPL1 UTP18 VAMP3 VANGL1 VAPB VAT1 VAV3 VDAC2 VEGFC VIP VPS28 VPS33B VPS35 VPS4B VPS9D1 VRK1 VWA1 VWA5A WASF1 WDR1 WDR12 WDR18 WDR19 WDR33 WDR37 WDR43 WDR45B WDR46 WDR47 WDR6 WDR7 WDR73 WDR77 WDR82 WDTC1 WFDC1 WFS1 WIF1 WIPF2 WIPI1 WIPI2 WNT4 WNT6 WNT7A WRAP53 WSB2 WT1 XBP1 XDH XPNPEP3 XPO1 XRCC1 XYLT2 YAF2 YARS1 YEATS4 YME1L1 YOD1 YPEL5 YRDC YTHDF2 YWHAB YWHAZ ZBED2 ZBED5 ZBTB3 ZBTB39 ZBTB43 ZBTB44 ZC2HC1A ZCCHC8 ZCWPW1 ZEB1 ZER1 ZFAND1 ZFP36 ZFYVE26 ZFYVE9 ZKSCAN3 ZMIZ1 ZMPSTE24 ZNF10 ZNF117 ZNF146 ZNF154 ZNF16 ZNF175 ZNF180 ZNF184 ZNF215 ZNF219 ZNF222 ZNF224 ZNF225 ZNF226 ZNF227 ZNF235 ZNF24 ZNF250 ZNF254 ZNF268 ZNF274 ZNF276 ZNF280D ZNF281 ZNF3 ZNF318 ZNF331 ZNF337 ZNF343 ZNF354A ZNF408 ZNF423 ZNF44 ZNF440 ZNF451 ZNF500 ZNF510 ZNF557 ZNF589 ZNF593 ZNF606 ZNF609 ZNF623 ZNF668 ZNF672 ZNF675 ZNF74 ZNF770 ZNF771 ZNF804A ZNHIT2 ZNHIT3 ZNRD2 ZSWIM1 ZW10
